Paper: PMC9704728
Source: Rummagene, which extracts columns of genes from supplementary tables. Genes are given as human symbols even where the study used another organism, and not in the table's order.

Column: pnas.2213835119.sd06.xlsx-S6-Dataset_S6_Spearman_correlations_between_CD8_T-cell_expression_and_expression_of_genes_on_9p24_1_and_9p21_3_in_TCGA_HPV_HNSC
Genes (48): IFNA6 IFNB1 RLN1 RANBP6 KLHL9 AK3 IFNA17 RIC1 HACD4 CD8A IFNA14 IFNA7 IFNA10 MLANA DMRTA1 IFNE IL33 CD274 MLLT3 DMAC1 ERMP1 RCL1 PTPRD IFNW1 IFNA8 IFNA13 CDC37L1 RLN2 IFNA2 IFNA5 IFNA1 IFNA4 CDKN2B MTAP BRD10 GLDC PLPP6 ELAVL2 CDKN2A KDM4C JAK2 TPD52L3 PDCD1LG2 IFNA21 IFNA16 INSL4 INSL6 UHRF2

Column: pnas.2213835119.sd06.xlsx-S6-Unnamed_7
Genes (48): RANBP6 IL33 IFNA17 IFNA13 UHRF2 CDKN2B ELAVL2 AK3 RCL1 IFNA14 INSL4 PTPRD KDM4C KLHL9 IFNA7 IFNB1 DMAC1 IFNA2 MTAP IFNA4 CDKN2A MLLT3 IFNA8 CD8B IFNE MLANA CD274 IFNA1 IFNA10 RLN1 IFNA21 RLN2 IFNA16 PLPP6 TPD52L3 GLDC CDC37L1 ERMP1 HACD4 INSL6 DMRTA1 RIC1 IFNA5 IFNW1 PDCD1LG2 JAK2 BRD10 IFNA6
